Paper: PMC10812527
Source: Rummagene, which extracts columns of genes from supplementary tables. Genes are given as human symbols even where the study used another organism, and not in the table's order.

Column: antioxidants-13-00068.nxml-Table_A1-Gene_ID
Genes (15): TIMP1, HIF1A, FGF7, FN1, TIMP2, DCN, SDC1, ACTB, GAPDH, COL3A1, MT-CO2, VCL, AMOT, COL1A1, SDC4
